Paper: PMC12104398
Gene lists read by software from the paper's tables and supplementary files (Rummagene). Names were converted to human gene symbols, whatever the organism studied; row order is not kept.

Column: 41598_2025_Article_2652.nxml-Table_11-Concepts
Genes (17): C9, SUPT20H, C2, CNOT11, C3, C7, POLR3F, C4A, MIEN1, BBS9, TBL1XR1, PLAC8, C5, C12orf57, POLR3H, C6, NUCLEOLIN
